Paper: PMC12008691
Gene lists read by software from the paper's tables and supplementary files (Rummagene). Names were converted to human gene symbols, whatever the organism studied; row order is not kept.

Column: BLOODA_ADV-2024-015149-mmc1.pdf-0-CDKN2A
Genes (35): CSF1R, NRAS, CSF3R, ASXL1, CBL, IDH2, PHF6, RUNX1, U2AF1, ZRSR2, GATA2, NPM1, MYC, SMC1A, MYCN, KRAS, IDH1, WT1, SRSF2, BRAF, JAK2, ATM, NF1, PTPN11, EZH2, BCOR, TET2, STAG2, MAP2K1, DNMT3A, RAD21, FLT3, TP53, KIT, BCORL1

Column: BLOODA_ADV-2024-015149-mmc1.pdf-1-Unnamed_0
Genes (11): BRAF, BRINP3, CSF3R, CBL, ASXL1, BCOR, BIRC3, CDH2, DNMT3A, ATM, CDKN2A

Column: BLOODA_ADV-2024-015149-mmc1.pdf-1-Unnamed_1
Genes (12): NRAS, TP53, NPM1, BCOR, FLT3, DNMT3A, ASXL1, KRAS, ZRSR2, TET2, IDH2, SRSF2

Column: BLOODA_ADV-2024-015149-mmc1.pdf-1-SF1
Genes (15): EZH2, CSF3R, FLT3, HNRNPK, PTPN11, KIT, POT1, MYD88, PRPF40B, MYC, NPM1, NF1, RUNX1, PHF6, SETBP1

Column: BLOODA_ADV-2024-015149-mmc2.xlsx-S2-gene; BLOODA_ADV-2024-015149-mmc2.xlsx-S7-gene
Genes (58): TPMT, SMC1A, POT1, BCOR, BRINP3, JAK2, CDH2, CSF3R, CBL, SRSF2, KRAS, WT1, EZH2, CDKN2A, NOTCH1, BRAF, BCORL1, RIT1, NOTCH2, PTEN, U2AF2, ABL1, ATM, PTPN11, TP53, CSF1R, SETBP1, RUNX1, PRPF40B, GATA2, PHF6, MYC, SF1, ASXL1, ZRSR2, FLT3, MPL, TBL1XR1, ETV6, NF1, SF3B1, KIT, MAP2K1, IDH2, STAG2, FBXW7, MYCN, RAD21, HNRNPK, IDH1, NPM1, DNMT3A, NRAS, U2AF1, TET2, BIRC3, MYD88, IL7R

Column: BLOODA_ADV-2024-015149-mmc2.xlsx-S3-gene; BLOODA_ADV-2024-015149-mmc2.xlsx-S6-gene
Genes (57): CDKN2A, KRAS, BRINP3, ATM, CSF3R, MYCN, TET2, STAG2, BIRC3, PHF6, ASXL1, RIT1, ABL1, NOTCH1, PTEN, HNRNPK, ZRSR2, BRAF, SETBP1, MPL, IDH2, BCORL1, IDH1, GATA2, TP53, PRPF40B, BCOR, TBL1XR1, NPM1, MYC, SF1, SF3B1, RAD21, MAP2K1, FBXW7, CSF1R, SRSF2, PTPN11, DNMT3A, JAK2, FLT3, NF1, IL7R, KIT, SMC1A, U2AF1, WT1, MYD88, RUNX1, EZH2, NOTCH2, CBL, NRAS, CDH2, ETV6, POT1, U2AF2

Column: BLOODA_ADV-2024-015149-mmc2.xlsx-S8-A; BLOODA_ADV-2024-015149-mmc2.xlsx-S10-A
Genes (55): SF3B1, HNRNPK, EZH2, RIT1, TBL1XR1, BRAF, ATM, TP53, CSF1R, NF1, IDH2, POT1, MAP2K1, SETBP1, SF1, RUNX1, RAD21, FLT3, ETV6, FBXW7, NOTCH1, PTEN, CDKN2A, CDH2, BRINP3, KRAS, MYCN, STAG2, WT1, NPM1, SMC1A, MYD88, BIRC3, ABL1, ASXL1, PRPF40B, JAK2, U2AF2, SRSF2, NOTCH2, BCOR, PHF6, TET2, CSF3R, DNMT3A, NRAS, IL7R, CBL, U2AF1, PTPN11, KIT, BCORL1, IDH1, GATA2, MYC

Column: BLOODA_ADV-2024-015149-mmc2.xlsx-S8-B; BLOODA_ADV-2024-015149-mmc2.xlsx-S10-B
Genes (55): SETBP1, FLT3, SF3B1, CDH2, ZRSR2, U2AF2, IDH1, TET2, POT1, GATA2, KIT, ATM, FBXW7, BIRC3, STAG2, MYC, NOTCH1, BCORL1, MAP2K1, HNRNPK, DNMT3A, ETV6, NPM1, IDH2, BRINP3, ASXL1, CSF3R, JAK2, PHF6, NF1, CSF1R, BRAF, SMC1A, MYD88, IL7R, BCOR, PTPN11, SRSF2, U2AF1, RIT1, SF1, NRAS, MYCN, PTEN, TP53, EZH2, PRPF40B, RUNX1, KRAS, CDKN2A, CBL, TBL1XR1, WT1, NOTCH2, RAD21

Column: BLOODA_ADV-2024-015149-mmc2.xlsx-S9-A
Genes (56): BCOR, RIT1, NOTCH2, IDH2, RAD21, MAP2K1, IL7R, SETBP1, IDH1, MYC, POT1, CBL, TP53, CSF1R, KRAS, SRSF2, BRINP3, HNRNPK, SMC1A, ASXL1, MPL, NF1, BRAF, FLT3, PHF6, KIT, GATA2, BCORL1, PTPN11, WT1, NRAS, CDKN2A, ATM, JAK2, SF1, TET2, DNMT3A, ABL1, U2AF2, CSF3R, ETV6, RUNX1, BIRC3, PRPF40B, EZH2, MYCN, MYD88, CDH2, U2AF1, SF3B1, FBXW7, PTEN, NPM1, TBL1XR1, STAG2, NOTCH1

Column: BLOODA_ADV-2024-015149-mmc2.xlsx-S9-B
Genes (56): MAP2K1, IL7R, TBL1XR1, BIRC3, CDKN2A, SF3B1, WT1, DNMT3A, POT1, BCOR, SRSF2, TET2, U2AF2, SMC1A, TP53, CSF1R, CBL, FLT3, HNRNPK, MYC, ETV6, STAG2, JAK2, BRINP3, NF1, ZRSR2, U2AF1, MYCN, BCORL1, ATM, GATA2, PTPN11, FBXW7, IDH2, KRAS, MPL, CDH2, KIT, NRAS, BRAF, PTEN, EZH2, RAD21, PRPF40B, SF1, PHF6, NOTCH2, CSF3R, IDH1, NOTCH1, MYD88, ASXL1, RIT1, RUNX1, NPM1, SETBP1
